Paper: PMC5895043
Gene lists read by software from the paper's tables and supplementary files (Rummagene). Names were converted to human gene symbols, whatever the organism studied; row order is not kept.

Column: pone.0195723.s004.xlsx-RSAF-Sample; pone.0195723.s004.xlsx-SCPHR-Sample
Caption: protein and further normalized against UTPB proteins, yielding the relative spectral abundance factor (RSAF) (**S1 Dataset**)  Mass spectrometric data for pre-ribosomal particles.The total spectral counts per hundred residues (SCPHR) and relative spectral abundance factor (RSAF) values of identified proteins are displayed in two separate sheets. The RSAF is normalized against six UTPB proteins. The top rows include the summed SCPHR or RSAF values for 90S proteins, pre-40S proteins, pre-60S proteins, small subunit ribosomal proteins (RPS), large subunit ribosomal proteins (RPL) and total identified proteins, the total spectral counts (SpC) of reference proteins and the molar percentages of 90S and pre-40S AFs over all detected proteins.(XLSX)  Click here for additional data file
Genes (137): NOP58, EXOSC4, UTP3, DCLRE1A, URB1, RRP8, NHP2, NXT1, RPS13, SNU13, SRFBP1, DDX52, REXO4, FAF1, POP1, NMD3, RPS12, RPL27A, EXOSC8, UTP18, BUD23, RPL7A, RIOK1, RPL3, WDR46, DNTTIP2, FPR3, SOFU1, RSL24D1, PES1, SURF6, POP7, EXOSC10, LTV1, MBD5, SLX9, NOL6, MPHOSPH10, RRP1, PUM3, NXF1, RPS5, HEATR1, DHX15, UTP4, MAK16, BMS1, UTP6, RRP15, RRP12, WDR43, RASL10B, RPLP1, EMG1, FCF1, KRR1, RPL37A, TBL3, MRTO4, WDR36, NOB1, SCARF2, PWP1, NOP16, NGDN, GAR1, RPL36A, POP5, PWP2, NOP14, RPL30, RPL13A, RIOK2, IMP4, GFM1, EXOSC3, PPAN, PEX5, EXOSC1, NOP2, RPS27A, NOP9, UTP20, DIS3, IMP3, RPL5, ESF1, PDCD11, RPS15, RPS2, GTPBP4, PNO1, TSR1, DDX47, RRP9, RPH3AL, URB2, AATF, WDR12, RPL35A, RPL39, NSMCE3, RPLP0, LRP1, KRI1, GRWD1, EXOSC5, NIP7, UTP15, UTP23, POP4, EXOSC9, PAK1IP1, RPL10, RPL32, RCL1, DNAI7, RPS20, EXOSC6, RPL38, EXOSC7, EBNA1BP2, RPF1, UTP11, RPL18A, DKC1, RPL23A, RPL29, RPL28, RBM28, RRS1, RSL1D1, NOP56, RPS3, UTP25, RPF2, HAS1
